Paper: PMC12149082
Gene lists read by software from the paper's tables and supplementary files (Rummagene). Names were converted to human gene symbols, whatever the organism studied; row order is not kept.

Column: 12672_2025_Article_2839.nxml-Table_2-id
Genes (11): FKBP1B DAPK2 ATIC BIRC5 CASP1 DLC1 ITGB4 FOS GAPDH NLRC4 DRAM1

Column: 12672_2025_2839_MOESM1_ESM.docx-0-Symbol
Genes (36): ATG7 ATF6 ARSB ATG9A ATG9B BIRC6 BAG3 BNIP1 BCL2L1 ATF4 BAX ATG2B ATG3 AMBRA1 ATG4A ATIC APOL1 BID ATG4D BAG1 ATG4C BIRC5 BECN1 ARNT BNIP3L ATG2A ATG4B BCL2 ATG16L2 ARSA BNIP3 ATG16L1 ATG12 ATG10 BAK1 ATG5

Column: 12672_2025_2839_MOESM1_ESM.docx-0-Symbol_1
Genes (36): MAPK1 RUBCN GAPDH LAMP1 MAPK8 ITPR1 MAPK8IP1 GABARAP GNAI3 MBTPS2 ITGA6 GRID2 MAP1LC3B MLST8 MYC MAP2K7 RACK1 LAMP2 ITGB4 NAF1 ITGB1 GABARAPL2 MAPK3 GAA MTOR KLHL24 GRID1 MAPK9 MAP1LC3C GOPC ATG13 ATG14 MTMR14 KIF5B GABARAPL1 MAP1LC3A

Column: 12672_2025_2839_MOESM1_ESM.docx-2-Gene
Genes (6): DRAM1 DLC1 ITGB4 NLRC4 BIRC5 ATIC
